Gene lists read by software from the paper's tables and supplementary files (Rummagene). Names were converted to human gene symbols, whatever the organism studied; row order is not kept.

Genes (7): BANK1 OAS3 PRKCE ADGRB3 UBR5 CCDC171 ONECUT3
Column: leu2014311x1.xls-Sheet1-Unnamed_3
Caption: Click here for additional data file

Paper: PMC4360210
